Gene lists read by software from the paper's tables and supplementary files (Rummagene). Names were converted to human gene symbols, whatever the organism studied; row order is not kept.

Genes (22): AKT1, AKT2, CDC25A, CDK1, CDK2, EZH2, GSK3B, HDAC1, JAK2, MAP2K1, MTOR, NME1, PARP1, PGR, PIK3CA, PPARA, PTGS2, RPS6KB2, RRM2, TGFB1, TYMS, VDR
Column: ACEL-22-e14017.nxml--Dual_purpose_targets
Caption: biological processes enriched in Group 4 and those enriched in Group 1 and Group **2**  Predicted potential dual‐purpose candidates for anti‐aging and anti‐cancer treatmentNumber of dysregulationKDM1AAKT3HDAC2ITGAVRPS6KA2KRASMETRPS6KA6RPS6KA4FGRFASNHCKHMGB1RARBMMP2RARACSF2RBKDM2AADRA2CSRCLYNIL1BMST1R

Genes (23): ADRA2C, AKT3, CSF2RB, FASN, FGR, HCK, HDAC2, HMGB1, IL1B, ITGAV, KDM1A, KDM2A, KRAS, LYN, MET, MMP2, MST1R, RARA, RARB, RPS6KA2, RPS6KA4, RPS6KA6, SRC
Column: ACEL-22-e14017.nxml--Potential_dual_purpose_candidates

Paper: PMC10726874
